Gene lists read by software from the paper's tables and supplementary files (Rummagene). Names were converted to human gene symbols, whatever the organism studied; row order is not kept.

Genes (970): COL18A1, ASH2L, ANKRD9, DNAJC9, TLCD4, ZNF18, GSTT1, MIB2, CUL5, RPA1, TMEM245, REX1BD, PLXNA3, PRCP, SCMH1, H2AC17, PRSS8, MON2, CAPS, GYPC, CERS2, SPSB3, RNF215, UROS, TMEM63B, DNHD1, ZUP1, MYO18A, DYNLT2B, RSRP1, RELN, RNASE1, ABCA8, ABCB7, POLR3GL, STYXL1, ILK, XRN1, NRIP3, GATA5, TRIM33, PAGE2, CABLES2, CPVL, XRCC1, BTN3A2, CYB5R1, OR4F21, OXR1, TNFRSF14, TFRC, H2AC8, H2AC6, HPS1, SORD, H2BC21, BRPF3, PEDS1-UBE2V1, CEP152, ABHD8, ERMAP, TP53INP2, COQ10A, TMT1A, FAM234A, MACROH2A1, CDT1, ELL2, FEZ1, DCAF11, RAB3IP, OSBP2, FURIN, GUSB, DENND1B, SLC66A2, PPP1R21, BPGM, AK3, CITED2, GSTM2, ARVCF, ASCL2, OGA, TSPAN32, MAP3K20, TMEM219, BRI3, GPSM1, GGNBP2, LAMB1, UGCG, CYBRD1, EIF3F, IMPA2, FGFR3, AAMDC, ANO1, FANCD2, TP53INP1, ATP1B3, CLYBL, USP24, TINF2, NETO2, TMEM8B, C21orf58, HMBS, CYB5D2, CR1L, DNAJC4, CD58, DCAF12, PRPSAP1, XK, RER1, OFD1, NAPRT, CCDC32, LETMD1, RPS29, RPL14, MXD4, ZNF84, CCDC22, YPEL3, CHAF1A, KLF10, GYPE, PCLAF, TMEM9, RNASEL, HMGB2, TRIM66, LRRFIP2, ATAD5, RNF187, PSAP, KATNA1, VWA5A, TSPAN33, MND1, DAPP1, TST, AP2A1, MTURN, TFR2, ARHGAP28, ECH1, LYSMD4, TTPAL, EMID1, ZNF524, EIF1B, COMMD6, PLAGL2, S100PBP, ACSF2, PTGS1, ARRDC2, CCDC88B, TPP1, CUL9, ATPAF1, MCM2, HEMGN, ZYG11B, BMF, YPEL5, FAM111A, ZNF839, C2orf68, FAM20B, WNK1, PRKAB1, ZDHHC14, AKR7A2, PAGE4, ZBED8, ICA1, HEXD, CEP63, PDCD4, RHCE, TMEM50B, KRCC1, CLIC4, IQSEC1, KDELR3, ABCB6, ADD2, FAM110A, TTC3, ZNF358, RESF1, TRIM4, HAUS4, FASTK, MIGA2, RPS27L, DENND4C, ULK1, TPRG1L, RPL22, NFE2, PCDHB9, LXN, MAP4K2, EEIG2, SPECC1, HBB, AIDA, CBY1, TMEM187, GALNT10, PHPT1, ADIPOR1, CPOX, ZNF526, HPF1, RBM38, PGAP6, PISD, AKR1A1, MAP3K8, CNOT8, DNASE1L1, MACO1, ZNF451, CSAG2, KANK2, TRIM58, VENTX, ATG4A, CYP3A5, PIK3R2, NUDT7, REEP1, MCM4, APBB3, GLB1, TAL1, PTK2, SPTB, ZCCHC7, ST13, CCDC15, MFSD11, H2AC11, H4C15, GSTM1, FAM89B, H3C7, RFNG, SSX1, CDKN2C, LOXL4, PANK2, SLC22A4, POLQ, STK11, ALDH1A1, CRTC3, RBM20, TMLHE, SLC44A2, RXRA, LUC7L3, ZKSCAN4, ANKFY1, RENBP, SSX2IP, RAB26, PAN2, SVBP, SDSL, RPS27, TTLL3, FRS3, CTPS2, STAT1, IL11RA, ATOSA, BSG, TM7SF3, PTPRF, RPL37, FZD4, DSN1, PNISR, CNOT10, MYH9, DMTN, PIEZO1, NAGK, GLRX5, EPB42, HERC1, ENDOD1, TK1, RHOT1, DRAM1, SLC10A3, KLHDC2, LGMN, ST3GAL3, SPG11, GUK1, CIMAP1D, IFI35, GRN, ANK1, FHIP2A, NUSAP1, AGPAT4, CIRSR, TRAPPC12, KEL, WDR26, ZBTB42, DNAJB2, MAGT1, RPS6KC1, FOXJ2, VCF1, ZFP36L2, SH3BGRL, SLC25A39, OR51B4, IFI27L1, CLDN15, RNF19A, SLC29A1, PIDD1, PLAAT4, ST6GALNAC4, LILRB3, OAT, ATP1B2, ODAD4, APOBEC3G, NINJ2, CENPM, STX5, MKRN1, CTNNAL1, ZNF397, ADAM8, ACTR10, ARL2BP, MPPE1, RDM1, PCNT, FBXO6, GSDMB, AGAP4, ADD1, SERF2, FAHD1, GAPVD1, PCBD2, DGCR6, PAFAH1B3, PARP4, NBAS, MGST3, BRD3, ANKRD13A, ZNF431, TRIM45, PACSIN2, MCEE, CSAG1, PLEKHH3, KLF1, MPP1, TMEM14C, SNTB2, SNAP29, IDUA, CCDC14, CITED4, RAB6B, YWHAH, MYL4, WNK4, CHST2, WBP4, NPL, CLDN14, ATF7IP2, MAPRE3, ARHGAP23, TSPAN5, CTNNBIP1, NPC2, RAB3IL1, VAMP2, VPS33B, CREBZF, SURF1, NADK, SMARCC2, CHLSN, PIGP, HMGCL, CCDC34, BICRAL, PARP8, IKZF1, ESPN, STARD10, PRR5, TAGLN, SLC2A1, C1orf162, SNX2, NFE2L3, UBE2E3, MAP2K3, RCOR3, SMIM19, NRBP2, COMMD3, IRF1, SLC25A42, HOXB8, CA8, RUSF1, RBP5, CRYL1, CFAP70, FAXDC2, MYL5, CRYZL1, CDK5RAP3, FBXW4, PRRT1, PANX2, H2AC25, RBM5, CRYM, VEZF1, TMEM91, NDE1, FOXO4, LRRC37B, KLHDC8B, TCFL5, FYN, ATP7B, SNX6, P2RX6, ST6GALNAC1, APOE, INTS6L, TGM2, DUSP28, CA1, SYNGR1, WDFY1, LYL1, ARHGAP19, ARRDC4, PPP2R2B, CHKB, OCIAD1, GBGT1, TCF4, NR2C2, JAK2, BMX, SCPEP1, DAAM1, H2BC5, CEP350, C5, ANKRA2, WDSUB1, ICAM4, ARHGEF12, COL4A5, ANAPC16, ASAP1, GLRX, TRAF3IP2, TIMELESS, PHYH, CLCN3, TAP1, ZNF493, DGCR6L, PRKCZ, ZNF266, TEX2, TTC13, SYF2, BSDC1, ARHGAP33, BTBD2, RBM17, TLN1, CSAD, SLC37A4, TSPAN17, PKLR, TRIM68, CCDC92, PLEKHM2, KLHL22, PPP3CB, CAV2, TBC1D24, ACAD10, SLC11A2, PAQR8, UNC45A, MAP3K4, GUCA1B, FKBPL, H2AC18, H4C5, LRRC28, GYPB, IGIP, TMEM175, NT5DC4, HEPACAM2, PMM1, TTC17, DIS3L, ID2, TSC22D1, SLX4, SNX22, CEP192, SLC30A10, C14orf93, PPM1F, DERA, MANBA, PEX11G, SLC45A3, RPL15, BRCA1, REEP6, PSME1, SCIN, FAIM2, DDX17, ANKRD36B, MICALL2, GATAD1, FHDC1, SLC39A8, H4C14, MSH5, AHSP, TMEM80, ABHD16A, PPP2R3C, DHTKD1, TRIOBP, SFR1, CASZ1, INF2, GALNT6, PIGQ, FAM117A, ZFPM1, IL10RB, MOB3C, TRAPPC6A, UPF2, TYK2, HBA2, BTAF1, PLCXD1, OGT, STAT5B, ZNF273, EME1, IRAK2, RNFT2, TPRA1, HDHD2, PIAS4, GDE1, AQP1, FOXRED2, PIK3IP1, SHLD1, MAN2A2, FUCA1, CCND3, RGS12, GYPA, PAGE2B, BEX2, CREBBP, EIF2AK1, IQGAP2, B4GALT5, MTHFR, NPRL3, LEPROT, AGRN, KLF13, PXMP2, EHBP1L1, OPTN, ANO10, MSL3, PHKA2, DHRS13, SLC4A1, CAND2, NIN, ABCB10, GALT, DENND10, HIC2, SKA1, KATNAL1, RAD51, TARBP1, UBE2L6, KNTC1, SMC4, ANKRD20A1, APPL2, PINK1, NUDT14, H3C2, KAT2B, CAPRIN2, IRF7, MAPK8IP3, FANCI, EVI5L, SPTA1, BLVRB, NUDT18, ABHD3, VPS13D, GDPD5, RHBDF1, MAN2B2, KLHL12, IFI6, PPCS, MAP3K15, MOV10, ANXA2R, KLHL3, CELSR2, FNBP1L, DONSON, H2BC17, EXOC4, PRKAA1, CYTH2, STX2, E2F2, DHRS1, GLIPR2, SHFL, TNS1, PCSK7, GTF2IRD2B, CRTAP, FRYL, C12orf56, SUMO2, RNPC3, LRP10, NNT, HLTF, PABIR2, FBXO3, CCDC28A, GLMP, MST1, STAM, HTATIP2, TMEM9B, CNPPD1, BTG2, UGGT1, NARF, KLK1, SLC35D2, CFAP74, CPEB1, HAUS1, BIRC2, AMMECR1, NAPEPLD, EXOC2, ATF5, ACER3, CHTF18, ZFYVE19, RHD, VPS25, LBH, TXNIP, ALAD, LPXN, H3C10, VPS8, MERTK, CSNK2A2, TBC1D2, LTBP4, HECTD4, ALOX5, PGBD1, PIP5K1B, PRDX5, BLOC1S1, UPK3BL1, COQ8A, ATG14, TFDP2, SLC6A9, RGS10, CEP57, RGCC, PURB, SIPA1, SRI, PCMTD1, RBM43, DVL3, CPQ, OAS3, PCM1, NEIL3, ZNF581, LIG1, TMOD1, PPP1R15A, TESC, C2CD5, FLOT2, ASAH1, AARS1, FECH, ALDH5A1, RIMS3, ARL6IP5, DIP2A, FN3KRP, ZDHHC17, CTSF, EHD1, H2AC19, SLC22A5, PRDX2, VPS28, CLK1, ATP5IF1, THG1L, HBQ1, ASIC4, GXYLT1, MAP2K5, WRN, TSC1, CCDC136, IGBP1, MGAT3, SIDT2, KIFC2, RBM33, SPRR2F, CCS, ERV3-1, PCBP2, SYNJ1, COX19, PLA2G4B, UBL4A, MBD6, H2AJ, SAT1, PPP2R2C, MDK, DYRK3, INHA, ADSS1, COX7A2L, PIR, PBX2, RAB2B, SLC36A1, SH3GLB2, TOP6BL, DNASE2, ARGLU1, HSD17B8, STAG2, CLK3, PPT2, PSIP1, NCOA1, ZFAND1, CTSB, ANP32B, RFESD, ARID3A, STRADB, MTPN, SELENOP, ABRAXAS1, LLGL1, ACCS, CPED1, NOXA1, GAB3, TNRC6B, ZNF83, GARRE1, HTRA2, AK1, DHDH, TF, CALCOCO2, UBE3B, SLC67A1, PITX1, PMPCB, SERPINI1, TAPBP, KLF11, TCF3, RGS20, TNK2, HINT2, MARF1, PRIM1, UBA7, STAT2, PARVB, PACSIN1, LMO2, BPHL, TJP2, SLC25A37, RPS23, SH3BGRL2, RNF144A, DUSP21, PPP1R3E, CYP2F1, RLN3, FAM53B, TRIM56, PDCD2, ABHD5, SELENBP1, ZBTB4, ALOX12, CCNDBP1, ARV1, PPP1R14C, PCMTD2, ZNF486, MPST, EIF4EBP2, RASA1, STX8, RIPOR3, JARID2, MSRB2, IFTAP, PHOSPHO2, MOCOS, CLIC3, SAPCD1, EPOR, CTDSP2, CSPG5, ST3GAL5, TUFT1, MMP23B, CEP68, ANGEL2, KIAA0513, RRAGB, PALM, LRRC41, PPM1M, OR2B6, CAST, DUSP1, CRELD1, SLC22A23, HAGH, RAD51AP1, CMKLR2, RGS2, LHPP, KLF3, CHSY1, RDX, FOXO3, CD99L2, SLC30A9, BKGD, HBA1, RCCD1, PFDN5, HELZ2, SLC40A1, TANGO2, ALAS2, PHYKPL, EPM2AIP1, MUTYH, TMEM18, SSX2, PARP12, RRAGC, BLZF1, ALG13, ARK2N, TUBB1, AMT, TENT5C, HDDC3, MCMDC2, SIRT2, TP53BP2, PDE4C, ARHGAP45, KLHL24, CYFIP1, FCGRT, RMI2, PIGZ, WAC, RWDD3, CRBN, TAF7, CSAG3, ALPL, FBXO7, PPOX, KANSL1, EMILIN2, BRD8, SCNN1D, SMAD6, SPIN4, ATM, GINM1, MIMS2, SPACA6, FNIP1, GFI1B, OSBPL5, CAT, KCNN4, MXD3, ATOSB, NHLRC3, RANBP10, PRMT2
Column: 41422_2018_97_MOESM10_ESM.xls-Table_S1A-Unnamed_1
Caption: a second-generation TKI32 with the emergence of drug resistance.33 There were 941 upregulated (Table **S1a**)  Supplementary information, Table S1

Genes (1246): MRPS35, CD33, NMU, CCT7, DEF8, MPV17, TMED5, IER3, NQO1, RHBDD2, INKA1, COA4, PPHLN1, WDR43, PIH1D1, COPRS, HILPDA, HSP90B1, LEO1, RNF126, DHX15, NCLN, NUP35, SH3PXD2A, VGF, NIP7, HNRNPK, HHEX, BOLA2, TKT, SELENOI, EIF4G2, AHCY, GSDME, ARPC3, PHB1, YDJC, SNU13, ENTR1, GRSF1, HSPE1, MGST1, ITGA5, SYBU, SPAG9, KRT10, FBL, TRIB3, SPOUT1, CSNK1D, TICAM1, VDAC1, MSRB1, DDX56, TSLIG3A, TBCE, GAB2, MIDEAS, MRPL14, SRSF2, NUCLEOLIN, SOX18, IMP4, EXOSC5, RRP15, PPP1R11, SLC7A5, NEFH, IGFBP4, BCL2L1, PDSS1, MALSU1, NHP2, EGLN3, KHSRP, G3BP1, BZW2, TPI1, CKS2, CKB, ARPC5L, METTL26, STRAP, TRAK1, ENPP3, TRIAP1, TOP2B, ETV4, YIF1B, MRPS12, LSM12, DPH2, POLR3B, BRI3BP, PEMT, G3BP2, DBN1, INTS9, E2F5, STARD3NL, NDUFAF4, SLC20A1, SLC39A14, UNG, CCND2, RARS1, LYZ, IL23A, ADRM1, DESI2, TMEM150A, TBCB, FYB1, CLPP, ELF1, TIMP1, KAT2A, COMTD1, GATAD2A, MRPS17, NARS1, LARS2, POLE3, CD19, COMT, LRP8, DLX1, PTPN7, ADGRL1, CD24, TPD52L1, NUDC, C8orf33, DDIT4, OAF, HSPH1, DNAJC12, CLEC2D, ATP5PF, EARS2, ADGRE2, ANKRD37, TNFRSF21, RPP40, NDUFB2, MRPL4, GSPT1, LYAR, VASP, HNRNPA2B1, EIF6, TNFRSF8, FADS1, FAH, RPL36, TSEN2, RARA, MT1X, TXNDC17, DCUN1D5, SLC7A6, NAT10, F2RL3, CHD4, BCAP31, DHCR7, SLC52A2, HNRNPUL1, DBI, IFITM2, SRM, CCDC86, TEDC1, RBM28, PAGE1, GYG2, MRRF, AARSD1, ARHGAP25, CCM2, SYNCRIP, NDUFS5, ESYT1, RNPEP, POLR2L, ANXA1, GCSH, PLXNA1, FGFR4, GAGE6, EBP, MRPL41, PCYT2, HAPSTR1, ATP5MC3, PMPCA, UBIAD1, CFAP161, EFTUD2, HSPD1, BUB1, ZNF280A, FTSJ3, HES6, MRPL1, SCG3, MRPS21, POTEF, RPL34, SLC38A10, LAPTM5, PTPN1, UTP4, GPATCH4, VMA22, TXNDC12, PNKD, SCO1, NCBP2, RRBP1, ARPC2, INPP1, LCLAT1, SF3B3, BTBD1, POMP, MRPS28, AMY1C, CRELD2, FGFRL1, PMP22, CFAP298, HMGCR, SLC25A25, RPUSD2, MANF, ACTB, GAGE2A, HMGN5, IDH3A, CA9, ST7, NOP16, RHOXF2, TGM2, PPAT, CEBPD, SCD, PHF19, GLRX3, ZNF593, SLC27A5, GSTO1, IMPDH1, HSPA14, CEBPZ, CBL, MPHOSPH10, HEATR1, EIF4A1, ARG2, U2AF1, DAB2, NOPCHAP1, VMP1, DHCR24, ATF6, GAPDH, SMS, PHACTR1, LSG1, ACSM3, EMP3, SKP1, CHORDC1, REXO2, MRPS18C, KCTD5, ADTRP, MRPS22, SPRED2, MIPEP, AGTRAP, PGAM4, TNFRSF1A, EXOSC7, SFXN4, POLRMT, EIF1AX, TIMM23, HJV, OGFOD1, GNL3, RAN, CAP1, RPE, PLTP, PTPRR, SLC25A19, ME1, EGR1, PNO1, VAPA, DHX33, NAT9, TRIM27, ALG8, CSNK1E, EEF2KMT, NR2F6, U2AF2, SFT2D1, MIF, CISH, PPAN, SLIRP, MTFP1, SH2B3, YRDC, RNF24, SLC35B1, KIF21B, ERICH1, UAP1, ETV5, OTUD6B, DDX21, NOMO1, DCAF13, STAT3, C1QBP, DHX37, SAPCD2, RDH11, TXNRD1, PAK1IP1, FDFT1, SLC38A2, CD53, SLC7A8, ODC1, RUVBL2, LAS1L, LYSMD2, NDUFAF6, MPZL1, LPAR5, PSMA3, SLC11A1, NOCT, MCTS1, ANTXR2, AK2, RBMX, ENSA, HSPA4, NOC3L, SELENOS, ABCE1, ZYX, ITPR1, UTP11, POP7, PRMT1, NME1-NME2, PSME3, MFGE8, KDM3A, PCED1B, HK2, DDX31, CD68, NQO2, POM121C, INPP5J, GTF2E2, PTGES3, CMTM3, GPSM3, WDR74, SLC29A2, NIFK, F12, AP3B1, EIF3B, ADCY3, PTMA, BUD23, ANTKMT, EBNA1BP2, SPATS2L, ABCF2, HNRNPH2, KRT8, GAR1, TNFRSF10B, NOTCH1, SLC25A4, ALG13, FAM32A, SCAMP3, DENR, PPP2R5A, TMX2, CETN2, DDX23, SQLE, DLD, PLD6, WDR77, TPM3, NDUFA12, TMEM177, VAMP8, SLCO2B1, NUP88, MIX23, NSUN2, TRIB1, USP48, FAM3C, CTAG2, CIAPIN1, ST6GAL1, BOP1, NFATC3, SACK1A, PPP2R2A, DDX39A, NARS2, MRPS30, TMEM116, LPIN1, FBXL13, PNCK, ACAT2, YARS2, SINHCAF, CYB5R2, SLC2A3, BHLHE40, AIF1L, ARL4A, BRIX1, SGSH, GPT2, FNBP1, LDLR, CAVIN1, PFN1, PAK2, ILF3, FIP1L1, CLIC1, FNDC3B, STOM, ECM1, JUN, SETD4, SLC75A1, MRM3, GDF15, EEF1B2, RPS19BP1, RPL13, ACTN4, ATP5PB, PELI1, BCLAF1, DDX46, ARHGEF6, CTSH, CYP51A1, POLG2, RPS7, MVK, SLC25A15, CKLF, PPARGC1B, ALYREF, HEY1, JMJD6, HSPA4L, MYL12A, CTH, MEF2C, MAP7D1, SNRPG, FOSL1, NGDN, PUS1, LAPTM4B, NME7, CMSS1, FAM178B, CNKSR3, GPI, DNMT3B, ALDH1A2, GABRE, SDAD1, WDR18, CACYBP, ZNG1E, NUP188, GOT1, CT45A5, PSMB6, ADPGK, SRSF3, WDR1, TIMM23B, DDX5, CD3D, ACSL4, RAB27A, ARHGAP22, GMPPA, TFB2M, EMG1, GBE1, RANBP1, NOAZFP, PIGY, NDUFAF2, DNAAF3, LY6E, S100A11, UCK2, MRPS26, NOL11, DCTPP1, ZMYND8, RIMOC1, HMGCS1, BST2, ILF2, KCNK5, POGK, DARS2, OPA3, GPN3, DDX19A, PEBP1, NPM3, GLRX2, HNRNPC, CIB1, LTV1, MRPL42, RAB8B, PPP1R14B, GAGE12F, MIDN, PIMREG, HSP90AB1, ALG3, AMFR, SRFBP1, MFSD12, IKBKG, CTPS1, ANKRD39, PINX1, STAT5A, TOMM6, MATK, MPC1, KISS1R, MRPS23, TMEM147, COX5A, VKORC1L1, PIGA, NEIL2, PSME2, EFHD2, PRKCB, CHCHD10, CNST, PSMA6, IQGAP1, PLA2G3, APOO, ZPR1, MRPS27, ARPC4, EPAS1, PTGES2, SOHLH2, PAICS, SNRPF, MORF4L2, GART, SNCG, EML4, HRAS, TNFAIP8, TP53BP1, INTS10, NRROS, DLAT, TRMT1, ARHGEF19, CD69, CCSER2, FABP5, DIAPH1, IL10RA, ENO1, TIMM10, GAGE8, AMD1, PSMD3, ERO1A, POLR1C, DNAJB6, LDHA, HNRNPM, MAP2K1, UQCR11, NFIL3, SOD2, TUFM, SIGMAR1, POLR3G, SNRPB, INSIG1, ZNF792, BCAT2, IBTK, KLF6, TRA2B, RAB32, WDR54, NOSTRIN, SKP2, MRPL36, BCS1L, MRPL21, BMS1, XBP1, PBDC1, MRPL12, GTF3C6, HERPUD1, WDR46, TMSB10, LIMS1, DYNLL2, ELOC, TFAM, FAM124B, ATP1A1, TTC27, CTSC, DHX30, SCARB1, PA2G4, C6orf52, ESRRB, NSDHL, NDUFB3, LSM10, MAPKAPK3, ARHGAP21, NHERF1, UQCRFS1, TMEM158, MUC1, SPCS2, ROMO1, MYDGF, MRPL19, PLOD1, ALDH1B1, CBFB, WDCP, TCP1, XRCC5, ACTG1, WDR55, LITAF, COQ3, GAGE5, ARF3, GLA, PDCD10, STING1, STARD8, ITM2A, GAGE7, GAGE12J, ITGB5, PDCL3, CDC42BPA, HSPA9, TM4SF19, TOMM40L, MYC, GAGE12E, REXO4, FLNB, SRPRB, ACOT7, ITPR3, MRPS18A, YBX3, PFAS, UTP14A, SNAPC2, PGAM5, ENOPH1, EMC6, RABGGTB, PRICKLE4, LETM1, DESI1, TMED2, CTXN1, FASN, SLC43A3, HRC, DAPK1, SRSF1, DNAAF5, MCL1, GEMIN6, MDN1, MAPKAPK5, COTL1, MGST2, GALK2, POLR3K, PDCD5, FYTTD1, DHX9, RXYLT1, RBM14, UTP6, ZMPSTE24, GAGE2E, CCNC, PPP1R18, GAL, DPAGT1, C19orf25, RIOK1, SLC5A6, UQCR10, RHOG, GGPS1, CDC123, RRP12, GAGE12B, CCND1, GTPBP6, NR2C2AP, HES1, BAMBI, WDR12, PSMD8, BCL2L12, SMAGP, PFDN6, HDHD5, UQCC4, PRMT5, MTRF1L, PACC1, RNF181, HOXB2, MYB, WARS1, IER2, GRWD1, TRAP1, SALL2, LIMA1, RRS1, SLC38A1, EGFL7, PSMB7, UCHL3, PHACTR2, TMEM109, QTRT2, SUPV3L1, AURKAIP1, DDX10, NBPF20, IPO4, PAGR1, DDX24, FCGR2B, PRPF31, ENTREP3, ARAP3, KPNA2, BCL6, HLA-E, GFOD1, PCSK9, GNL3L, NDUFAB1, PRPF40A, THOP1, TRPV2, CNOT9, PATE3, STXBP5, CDKN1A, SH3BGRL3, SPCS3, AHCTF1, CNBP, TMEM185B, GRPEL1, G6PC3, TNFRSF12A, FAM216A, SDHB, ATP2A2, TOMM40, ACACA, PUF60, SOCS2, PRR32, B9D2, NDUFAF5, SUSD3, ELP6, DARS1, GTPBP3, URB2, MARS2, UCHL5, UBE2G2, RRAS2, RASSF1, FCGR2A, HGH1, RPL41, PKM, TRNT1, TNPO1, CCT3, IRAK1, PES1, ATP5MC1, BRMS1, OGFOD3, RPS15, DNAJB11, NOP56, LONP1, NOP2, STOML2, DOCK2, AHNAK, CYREN, BNIP1, PRAME, STARD7, KIAA2013, SDHAF3, TGIF1, KIF2A, MRPL23, IDI1, SORT1, EIF4G3, UBA5, WAS, NXT1, CGGBP1, OSGIN1, BNIP3, NOL7, EIF5A, RBPMS2, RPF2, PRPF19, VCL, GMFB, TFPI, DDA1, SRGN, ARHGDIA, USP7, ERRFI1, ATG101, CFAP20, RPN1, TIMM8A, EMC7, MRTO4, TOMM5, EXOSC4, NOLC1, SEH1L, TGFBR3, SLC6A6, RPL8, CCT6A, MYADM, TXN, CARD9, MAGEB2, KRT18, GCLM, PREP, GATA2, TRMT11, MIMS1, WDR4, EIF5, CDC42, NOC4L, NUDT3, ECHS1, AIMP2, PRELID1, HNRNPR, NOP58, ACSL3, ANXA2, ABCF1, NOMO2, BLOC1S4, LGALS1, KATNB1, PGK1, PDXP, POLR2H, LEPR, YWHAB, FTSJ1, SNRPC, ZNF239, PKIB, PHLDA2, TNFSF9, NIPA2, DPH3, ZNF175, ZNHIT6, ERAL1, LAP3, ALDOC, PRR3, FKBP1A, STMN1, PTP4A3, NOB1, EXOSC3, SFPQ, YES1, RPS24, RBM3, AGAP3, TSC22D2, AMY1A, VARS1, RAB11FIP1, CCDC77, ATIC, NAMPT, SDF2L1, IFITM1, LCP1, SEMA4B, TMEM97, PPFIA4, PUS7, POLR2D, PLEKHF1, TPMT, ITPRIP, RPL6, NDUFB6, DNLZ, CXCL8, RABEPK, SLC39A4, TRIM6, DPM1, VIM, HS3ST3A1, BOLA3, SLC10A4, MRPL54, RNASEH1, INHBE, PIK3CG, CMTM6, SERBP1, ACRBP, NOP10, SSBP2, LUZP1, STIP1, FAM162A, HNRNPD, PSAT1, PIM2, TMSB4X, TBPL1, MAGOH, ACSS2, UBE2E1, ZNF689, ITPA, GUF1, PDIA6, PGRMC1, SPTBN1, EIF4A3, DAZAP1, MAK16, DAD1, CYP26A1, S100P, POLR3E, CEP55, HARS1, DDX47, NOS3, TAP2, WT1, HNRNPA3, IDH3B, PPA1, RNASET2, HSD17B12, MRPS2, USP5, RPL7L1, SACK1H, SNRPA1, SEC11C, IFITM3, PRDX1, ACLY, LSS, RIOK2, CHD7, HSPB3, HSPA6, SLC25A22, CNOT7, RTN4IP1, FOXA2, DLL3, ATF3, FOS, TAGLN2, MTIF2, RRP7A, SMAP2, SLC16A3, GALE, MAGED1, TUBB2B, GTPBP4, ZMYND19, ATAD3A, ARHGDIB, ECE2, DUS3L, FDPS, MED27, EHD4, AHSA1, SMYD3, PSMD12, LYN, DDX18, PPRC1, TMEM160, GAGE12I, YWHAG, NCR3LG1, DLK1, RAB31, P4HA1, NIBAN2, HSP90AA1, SHQ1, MRPL16, RAE1, HSPA5, MYEOV, MLLT11, PFKFB4, TMED9, SNRPD1, HSD17B10, CFL1, FBLN1, TACO1, DUSP3, GAGE12G, RUVBL1, GMFG, NTMT1, GTF3A, NUP205, FKBP4, CLPTM1L, SURF6, PHLDA1, PTBP1, HIBCH, NACC2, NAA15, CMC1, ZDHHC16, PRR13, MECOM, SERTAD1, NR2F2, ANKRD55, CD320, NT5DC3, HSPA8, PPP2CA, RPS26, HYOU1, MRPL11, BCAT1, NDFIP2, METTL1, MRPL39, SPRY4, ID1, CD59, NAA10, PBRM1, HNRNPA1, GTF2H5, RPL29, ARPC1B, PLIN2, SAMSN1, HLA-DRB3, PIM1, MSMO1, PMM2, GPR3, MSN, PGAM1, ACTR6, PLEKHB2, DHX36, RPS21, CD52, NDUFV1, EIF4G1, PRDX4, SLC6A8, SKIC8, TMEM273, CTNNBL1, EIF5B, TAF15, TSEN15, SERTAD3, PRADC1, AEN, MRPL24, RPL36A, LYPLA1, CISD1, PUM3, APRT, TTC4, ID3, PGD, RRP1, CSRNP1, HNRNPAB, BOD1, D2HGDH, CYB561, CFH, SLC35F2, NDUFA9, RAB5IF, TRAPPC2L, TIMM21, MRPL32, EIF3I, POLR2F, CARD11, CAVIN2, CSE1L, MCRIP2, PDCD2L, CIAO2B, CRYBA4, SPRED1, IKZF4, MRPS7, MRPL3, MICOS13, BYSL, PSMD14, RSRC1, KARS1, RPL39L, ORC5, NT5C3B, NUDT5, UBE2N, HSBP1, ADK, ZNF275, FASTKD4, PSMB3, LIN28B, UBE2L3, PTS, LDHB, SCN9A, CNDP2, MT1G, MAGEA6, RIOX1, GAGE12H, MRPL13, NME1, POLR1H, CYB5B, SPHK2, SSBP1, JMJD8, GEMIN4, ELOA, ADAM15, SZRD1, TOMM22, ALDOA, INTS13, LHX6, HPS5
Column: 41422_2018_97_MOESM10_ESM.xls-Table_S1B-Unnamed_1
Caption: a second-generation TKI32 with the emergence of drug resistance.33 There were 941 upregulated (Table **S1a**)  Supplementary information, Table S1

Genes (401): NETO2, LYSMD4, AP2A1, VAMP2, FOXO3, DNHD1, TCF3, CAND2, UBE3B, REEP6, MXD4, ZNF358, TINF2, MYH9, C2orf68, SIRT2, SPG11, EPOR, H2AC17, PDCD4, CCDC14, BSG, CAPRIN2, KCNN4, KLF1, CAST, KLF3, TFR2, MYO18A, MANBA, MAPK8IP3, AGPAT4, LRP10, PAN2, IGBP1, DNASE2, TUBB1, BRCA1, H2BC17, VPS28, CRBN, ARRDC4, CDKN2C, ST6GALNAC1, STAT2, SLC37A4, H3C2, C21orf58, IQSEC1, BRD8, DGCR6L, HTRA2, DHRS13, USP24, CLIC4, LEPROT, CRTC3, ST13, GBGT1, H2AC6, H2AC8, CNOT10, CHSY1, PGBD1, GDPD5, SRI, TTC3, DUSP1, BTG2, FAM53B, TM7SF3, ACAD10, ANO10, HBQ1, SPSB3, ICAM4, ATP7B, UPF2, PITX1, MIGA2, ID2, H2BC5, RBP5, TRIM56, COL18A1, TAPBP, COX19, GLB1, LTBP4, DGCR6, ERMAP, AGRN, GUSB, EHD1, PIAS4, STX5, RGS12, OFD1, PSME1, ZDHHC14, SLC2A1, OGT, UROS, WNK1, KLF11, KLHDC8B, SKA1, RAB26, PAQR8, TMOD1, HMGCL, GALNT10, SPTB, ZNF83, FAM110A, PHOSPHO2, MAP3K4, TSPAN17, CCS, CHAF1A, TIMELESS, NFE2, MAGT1, PIK3IP1, SYF2, PURB, FOXJ2, RDX, GYPA, RBM38, NAPEPLD, CCDC34, GYPC, CEP152, C14orf93, ARV1, TMEM91, BLVRB, PTGS1, YWHAH, MIB2, FUCA1, TMEM63B, ALAD, ENDOD1, ABHD8, CIRSR, TRIM68, DIP2A, SLC25A42, KLF13, KLHL22, GUK1, POLR3GL, TRIM58, CCDC32, S100PBP, SYNJ1, ZFPM1, H2AC19, KLHL24, FLOT2, RRAGC, RBM5, GDE1, TMEM175, APOE, CEP57, IFI27L1, NUSAP1, PARVB, CLCN3, VENTX, FNIP1, ZNF84, TNRC6B, BIRC2, TFRC, TST, PLAGL2, ZNF581, NRBP2, MCM2, AMMECR1, RNF19A, ESPN, ZFYVE19, MCEE, SLC66A2, CD99L2, MKRN1, KRCC1, CITED2, PPOX, FN3KRP, SLC10A3, PRPSAP1, ST6GALNAC4, CEP192, PRMT2, OPTN, SORD, PMM1, FAHD1, TESC, ANKFY1, TTLL3, RENBP, UNC45A, CTDSP2, PRKCZ, VCF1, YPEL3, TPP1, TNS1, MTHFR, SNX22, SH3GLB2, KIFC2, RGS20, FAM89B, GARRE1, ANK1, PSAP, ACCS, KEL, FAM111A, LIG1, RPS29, RANBP10, COQ10A, ULK1, GALNT6, ADD1, MXD3, ARGLU1, FURIN, PPP1R3E, ATF5, PPP3CB, SMARCC2, TP53BP2, PANX2, RIPOR3, E2F2, CYBRD1, ANKRD9, NCOA1, AHSP, H3C10, LMO2, LAMB1, TMT1A, SERF2, HDDC3, FBXW4, GFI1B, HSD17B8, ARL6IP5, WBP4, CCDC136, RAD51, BEX2, MSRB2, SLC40A1, CEP68, PHPT1, MGAT3, MOCOS, TMEM18, IKZF1, FRS3, IFI6, RGS2, ZNF266, CDT1, JARID2, TENT5C, PCSK7, CALCOCO2, H2BC21, STARD10, RNASE1, ADD2, CDK5RAP3, SLC4A1, XK, RAB6B, CSAG1, BLOC1S1, WNK4, RAB3IL1, MPST, OSBP2, LRRC41, PALM, HEMGN, TNK2, HEXD, SLC30A10, CREBZF, H2AC25, KLF10, PISD, EHBP1L1, SLC30A9, DSN1, MACO1, ATG4A, CRELD1, MAP3K8, PTK2, SLC22A4, SHFL, RPA1, DYRK3, OR51B4, RGS10, ZNF524, SLC36A1, PIGQ, SLC25A37, STK11, PPP1R14C, SLC44A2, ZNF526, TMEM80, MAN2A2, EPM2AIP1, EME1, GAB3, CCDC15, LRRFIP2, PRDX5, CRYM, TCFL5, CCDC92, PIK3R2, CRTAP, MND1, RPS6KC1, TBC1D24, DIS3L, ARRDC2, PCMTD1, CREBBP, MFSD11, H2AC11, OGA, PBX2, TNFRSF14, ARK2N, ZUP1, AK1, ATPAF1, HOXB8, CCDC88B, PPM1F, TSC22D1, ZBTB4, NAGK, VPS13D, NINJ2, CTSB, SIPA1, APPL2, TJP2, MYL4, H2AC18, ALDH5A1, FOXO4, PRR5, ZNF451, TAL1, PAGE2B, MDK, TRIOBP, BSDC1, ZBTB42, KANK2, ATP5IF1, RUSF1, BRPF3, PLXNA3, KIAA0513, PCMTD2, XRCC1, UBL4A, FKBPL, BPGM, MACROH2A1, CHST2, TGM2, RBM33, PLEKHH3, C1orf162, SLC22A23, NFE2L3, PCNT, ST3GAL3, CPOX
Column: 41422_2018_97_MOESM10_ESM.xls-Table_S1F-Table_S1F_Upregulated_Genes_Containg_m6A_Sites_in_K562_NilotinibR_vs_Parental_Cells_Overlapped_with_m6A_Signature_in_K562_Cells
Caption: a second-generation TKI32 with the emergence of drug resistance.33 There were 941 upregulated (Table **S1a**)  Supplementary information, Table S1

Genes (570): RIOK1, U2AF2, ENSA, ALDH1B1, ITM2A, ARHGAP21, NHERF1, NIBAN2, SYNCRIP, SSBP1, GAGE7, PRMT5, CAVIN2, TOMM5, PNKD, UAP1, MRPL16, PPP1R14B, NARS2, COMTD1, ATP5PF, MDN1, ZNHIT6, ARF3, SLC2A3, MYC, MRPL3, ALDOC, RNF24, PGRMC1, TMEM273, SNRPA1, SLC20A1, BUD23, ATAD3A, GFOD1, ECM1, RPUSD2, MRPS2, DDX18, ARHGAP22, PHACTR1, WDCP, ATP2A2, TRPV2, PRDX4, HSPA5, CLPTM1L, ZNF593, FDPS, DDX23, FAM124B, NUDT3, ADCY3, VKORC1L1, NR2C2AP, NUDC, DIAPH1, PPAN, SNRPD1, CLPP, SLC27A5, ERICH1, RPL39L, SCARB1, PUM3, NOL7, DHX37, RHOG, DDX31, MRPL41, EFHD2, DENR, TPI1, IER2, HNRNPD, CFL1, PFAS, DEF8, TPMT, ARHGDIB, PNCK, SLC29A2, LSM10, PDIA6, RNF181, HLA-E, GEMIN4, TNFRSF1A, LSG1, RAB11FIP1, WDR18, MRPL12, CHD4, EIF1AX, MCRIP2, DNAJB6, MRPS17, FOXA2, TRIB3, ZNF280A, HSPA6, DDX10, SPCS2, MARS2, CAVIN1, KRT18, PTMA, RUVBL2, DYNLL2, BAMBI, NOLC1, DHX33, RUVBL1, ENTR1, EXOSC4, PPP2CA, ERAL1, LUZP1, PFDN6, HK2, MRPL11, NDUFB6, HERPUD1, CARD11, PFKFB4, DDX21, CKLF, GAGE2A, KLF6, BRMS1, ARPC4, BCL2L1, HSBP1, ITPRIP, IDH3B, CD33, TFB2M, OTUD6B, MSN, SLC38A10, CSNK1E, MRPS26, POGK, MTRF1L, ADAM15, MAK16, CCT6A, TICAM1, LEO1, EBP, DUS3L, DNAJC12, RPS19BP1, RRP12, TPM3, POP7, RRP1, CGGBP1, FAH, LTV1, TAGLN2, CFH, MRPL32, SEMA4B, U2AF1, RAB8B, PDCL3, D2HGDH, CTSC, AHSA1, SCAMP3, COMT, DBI, TRNT1, ZDHHC16, UCHL5, WT1, PPFIA4, SH2B3, ABCF1, NOC3L, CLIC1, SERTAD1, AHCTF1, GATA2, PAGE1, GRPEL1, NOP56, TMEM177, OGFOD1, SCO1, EGR1, TMED9, LPAR5, PTBP1, TAF15, GAGE12H, BCLAF1, PLEKHF1, URB2, NDUFAF2, SLC43A3, TRIM6, UBE2G2, PLIN2, KAT2A, ELOC, TMEM97, MICOS13, CFAP298, RIOX1, NOP16, RANBP1, HSD17B10, B9D2, DDIT4, SLC7A5, SLC25A19, ELOA, CDKN1A, MRPL14, SDAD1, TNFRSF8, SLC5A6, MED27, MAGED1, CHD7, NME1, WDR43, PTPN7, FAM162A, PACC1, DDX47, HAPSTR1, PUS1, CISD1, TMEM158, CSNK1D, UBE2N, GDF15, POLR2D, GTPBP4, WDR1, GAGE12G, VASP, ITGA5, NAT10, GAGE12I, SOCS2, MT1X, MATK, PIK3CG, DCTPP1, GAGE12F, RNASEH1, CIB1, AURKAIP1, CCM2, NCLN, SPCS3, LYN, TUBB2B, NT5DC3, DPH2, PLXNA1, EARS2, MAGEB2, SLC11A1, CARD9, LDLR, TRIB1, GAGE2E, SH3BGRL3, NOP58, GPATCH4, ZMYND19, HSPB3, AEN, DHCR24, PRAME, TNFSF9, SLC39A4, PSAT1, HEY1, ZNF275, DLX1, ARHGEF19, ACOT7, TMSB4X, CD320, RPS15, PIMREG, NOTCH1, MT1G, BCAP31, EMG1, GPN3, PREP, INTS9, RAB31, NFIL3, BYSL, HNRNPM, SH3PXD2A, SDF2L1, IMP4, MRPL19, BRIX1, AK2, ATF3, CYB5B, PLD6, LYZ, LYAR, MIDN, HNRNPH2, XBP1, MRTO4, PCSK9, HRC, NXT1, POLR2F, NOMO1, GAGE5, POLR3G, POLR3B, UCHL3, PHB1, UBE2L3, HSP90AB1, PDXP, MLLT11, PNO1, CD52, GAGE6, BST2, NR2F6, NCBP2, PSME3, PGAM5, RBM28, UQCRFS1, WDR4, MRPS23, TP53BP1, TNFRSF10B, ARHGAP25, FTSJ1, ARL4A, CD24, YWHAG, ADPGK, UTP14A, MAP2K1, NOAZFP, PINX1, GAGE8, HHEX, HSPA9, POLR3E, PLOD1, VAMP8, CYB5R2, ARHGDIA, DAPK1, FOSL1, CACYBP, SURF6, ZNF175, MAGEA6, NOP2, SLC16A3, DNAJB11, HSP90AA1, MUC1, SLC7A8, NEFH, GATAD2A, GMFG, TSEN2, PDCD2L, SPTBN1, STING1, SAMSN1, SLC35F2, ILF3, NQO1, GSTO1, MRPS28, EXOSC3, ZMPSTE24, HDHD5, FBL, STARD7, INTS10, ESYT1, ARPC5L, USP48, BMS1, NOSTRIN, DBN1, SRPRB, RTN4IP1, GTPBP3, REXO4, TSLIG3A, LAS1L, NOP10, STARD8, EHD4, RHOXF2, FAM178B, MCL1, PFN1, RRP7A, SUPV3L1, ALDOA, ID3, LIN28B, TGM2, TRAP1, HES6, POLRMT, POLR2L, MYL12A, WDR55, HNRNPA3, PRICKLE4, BNIP3, UTP6, TXN, VCL, FASTKD4, MPZL1, HSP90B1, EFTUD2, PTPN1, PIH1D1, NR2F2, BCAT2, DPAGT1, SLC25A25, BOP1, UTP11, DHCR7, GPSM3, TTC4, QTRT2, MPHOSPH10, ADRM1, SFXN4, YIF1B, PCYT2, GTF3C6, POLG2, CNDP2, MRPL4, MRPS7, SNAPC2, LARS2, SFPQ, BRI3BP, TNFAIP8, TMSB10, NSDHL, GAGE12E, ANTXR2, DDA1, RARA, INHBE, UQCC4, RAB5IF, LETM1, PAK1IP1, HARS1, CCDC86, S100P, VMA22, SRGN, ZMYND8, GRWD1, BOLA3, ECE2, TNFRSF12A, SACK1A, HNRNPR, METTL1, GNL3, NME1-NME2, STMN1, SPRED2, BCL2L12, DARS2, PHACTR2, ESRRB, MRPS12, IKZF4, PIM2, TSC22D2, CYP51A1, SIGMAR1, ABCF2, SMAGP, CD59, DUSP3, NUCLEOLIN, KCNK5, RRS1, SPOUT1, DHX30, ITGB5, SRFBP1, TMEM160, BOLA2, AIMP2, PPRC1, ZNF239, CETN2, PMPCA, ANTKMT, DNLZ, PUS7, RBM14, PRPF40A, ARAP3, HSPA4, IRAK1, PRPF31, KATNB1, HYOU1, FABP5, ILF2, ARPC1B, NSUN2, HOXB2, CMTM3, ST6GAL1, SUSD3, MYADM, SERTAD3, TACO1, SGSH, GAR1, SACK1H, PES1, IGFBP4, YARS2, TOMM40L, HSPA14, GEMIN6, GAGE12B, OPA3, TXNDC12, PSMD3, GTF2E2, FLNB, FIP1L1, CYREN, DHX15, RPL7L1, NIP7, AGAP3, PMM2, RPS24, RPL41, EIF4G1, IER3, YDJC, ZNF792
Column: 41422_2018_97_MOESM10_ESM.xls-Table_S1G-Table_S1G_Downregulated_Genes_Containing_m6A_Sites_in_K562_NilotinibR_vs_Parental_Cells_Overlapped_with_m6A_Signature_in_K562_cells
Caption: a second-generation TKI32 with the emergence of drug resistance.33 There were 941 upregulated (Table **S1a**)  Supplementary information, Table S1

Paper: PMC6218444 (part 1 of 2)
